Paper: PMC7874099
Source: Rummagene, which extracts columns of genes from supplementary tables. Genes are given as human symbols even where the study used another organism, and not in the table's order.

Column: Table_5.XLSX-cpDNA-Hap24-Unnamed_1
Caption: of 24 and 39 haplotypes were identified in the concatenated cpDNA and nrDNA datasets (**Supplementary Table 5**)  The distributions of SNPs identified for the haplotypes of the concatenated cpDNA and nrDNA datasets, respectively  Click here for additional data file
Genes (13): C3 C4A TBL1XR1 PLAC8 C6 C7 SUPT20H BBS9 C12orf57 C9 C2 C5 NUCLEOLIN
